Paper: PMC9245788
Gene lists read by software from the paper's tables and supplementary files (Rummagene). Names were converted to human gene symbols, whatever the organism studied; row order is not kept.

Column: Suppl_TableS1.docx-0-Inclusion_body_myositis_1
Caption: the abscissa. Genes satisfying the conditions | logFC | > 1 and p-value <0.05 (**Supplementary Tables S1**)  Supplemental data
Genes (157): AAMDC, ABCB4, ABCC9, ACADL, ACOT11, ADCY2, ADCY9, ANK2, ANOS1, APOOL, AQP4, ARIH1, ART3, ATP2B2, BDH1, BLTP1, C1orf21, CA14, CACNA2D1, CAMK2G, CAPN3, CDKAL1, CFAP46, CLASP2, CLCN1, CLIC5, CLIP1, CUL5, DCUN1D2, DDX3X, DEDD, DIXDC1, DLG1, DMD, DNAJB5, DOK5, DR1, DTNA, DYRK1A, EGLN1, EIF1AX, EIF4B, EPAS1, EPM2A, FABP3, FAM50B, FH, G3BP2, GAS2, GATM, GPD2, GPHN, GRB10, HADH, HIPK3, HNRNPH1, HSF2, IDE, IPO5, KALRN, KANSL1L, KCND3, KCNN2, KDM6A, KIF5B, KPNA5, LARP4B, LDAF1, LDLRAD4, LGALSL, LGI1, LGR5, LIAS, LMAN1, LMOD1, LSS, MAP2K4, MAPK14, MASP1, MBP, MIA2, MLF1, MN1, MPDZ, MPPED2, MRS2, NDUFS7, NEK9, NFATC1, NFYB, NIPSNAP3B, NMD3, NNT, NR3C2, NR4A3, NREP, PAIP2B, PALLD, PALS1, PBX1, PDE4DIP, PFKFB1, PFKFB2, PHTF2, PKNOX2, PLA2G12A, PLAA, PLAAT1, PLCB1, PLCL1, PLCL2, PNPLA4, PPM1B, PPP1R2, PRUNE1, PTP4A1, PUDP, PXMP2, QKI, RABEP1, RCOR3, RDX, RFX7, RHOBTB1, RMND5A, RNF128, RXRA, SAMD4A, SCRN3, SERBP1, SGCB, SIX2, SLC19A2, SLC47A1, SMAD3, SNX13, SOS2, SUN1, SYPL1, TENT5C, TFRC, TLE1, TLE2, TM6SF1, TOR1AIP1, TRIM23, TSPAN8, TUBGCP4, UBE2B, UBE2D1, UBE4B, UBTF, USP46, VDAC1, VEZF1, WDR47, ZFAND5

Column: Suppl_TableS1.docx-0-Polymyositis_1
Caption: the abscissa. Genes satisfying the conditions | logFC | > 1 and p-value <0.05 (**Supplementary Tables S1**)  Supplemental data
Genes (98): AAMDC, ABCC9, ACOT11, ALDH5A1, ANK2, APC, AQP4, ASB4, ATP2B2, BCLAF1, BDH1, BHLHE41, BLTP1, C1orf21, CA14, CACNA2D1, CAMK2G, CAPN7, CGGBP1, CLASP2, CLCN1, CLCN4, CUL5, DCUN1D2, DIXDC1, DMD, DOK5, DTNA, EIF3J, EML1, EPM2A, FBXO3, FBXW11, G0S2, G3BP2, GPD2, GRB10, HADH, HBS1L, HIPK3, HLF, HOXA10, IDE, JUN, KALRN, KPNA5, LGR5, LIAS, LMAN1, LMCD1, MBP, MDH2, MED14, MN1, NFATC1, NIPSNAP3B, NNT, NR3C2, NREP, PAIP2B, PALS1, PFKFB1, PGAM2, PHTF2, PIK3R1, PLA2G12A, PLAAT1, PNPLA4, PPP1R2, PPP1R3A, PPP2R3A, PTP4A1, QRSL1, RCOR3, RDX, RFX7, RHOBTB1, ROCK2, RPL3L, SAMD4A, SEMA3C, SESN1, SGCB, SLC16A1, SLC29A2, SLC47A1, SOS2, TBC1D8, TFRC, TOR1AIP1, TRIM23, UBE2D1, UQCRB, USP24, USP46, VWA8, XPO4, ZNF592

Column: Suppl_TableS1.docx-0-Dermatomyositis_1
Caption: the abscissa. Genes satisfying the conditions | logFC | > 1 and p-value <0.05 (**Supplementary Tables S1**)  Supplemental data
Genes (69): AAMDC, ACADSB, ACOX2, ADCY1, ALAS1, ALDH2, ALDH5A1, AQP4, ATP2B2, BCL2, BDH1, BHLHE41, C1orf21, CA14, CA4, CAMK2G, CAV3, CLASP2, CPTP, DCUN1D2, DIXDC1, EML1, ESR1, ETFDH, FHOD3, GAS2, GATM, HBS1L, HERC1, HOXA10, IRS1, KALRN, KPNA5, LDAF1, LGI1, LMO1, MBP, MED14, MN1, MPPED2, MYH4, MYL3, MYLK3, MYOC, NR3C2, NREP, PAIP2B, PDZRN3, PGAM2, PLAAT1, PLCL1, PLCL2, PNPLA4, RASL12, RHOBTB1, RNF144A, SAMD4A, SLC16A1, SLC25A12, STIMATE, SUCLG2, TFRC, TLE1, TM6SF1, TSFM, UQCRB, USP46, WDR47, ZNF423

Column: Suppl_TableS8.docx-0-AT-7519
Caption: more than once, and areas where two diseases had something in common were sorted (**Supplementary Tables S8**)  Supplemental data
Genes (42): ADA2, AIF1, BLNK, C1QA, C1QB, C3, CCL5, CCL8, CD14, CD2, CD74, CHI3L1, CLEC2B, COL6A1, CSF1R, CTSC, CTSS, CXCL10, CXCL9, CXCR4, F13A1, GM2A, GPNMB, HCLS1, HLA-DQA1, IFITM1, LAPTM5, LRRC17, LYZ, MXRA5, NCF2, PLTP, PPT1, PTPRC, RAC2, SAT1, SERPINA1, SERPING1, SLAMF8, TGFB1, TYROBP, VSIG4

Column: Suppl_TableS8.docx-0-phorbol-12-myristate-13-acetate_PMA
Caption: more than once, and areas where two diseases had something in common were sorted (**Supplementary Tables S8**)  Supplemental data
Genes (45): ARL4C, BIRC3, CBLB, CCL2, CCL5, CCL8, CD14, CD44, CD47, CD74, CDKN1A, CHI3L1, CLEC2B, CLIC4, CRIP1, CTSB, CTSS, CXCL10, CXCL11, CXCL9, DUSP6, FCER1G, FCGR2A, GCH1, HLA-DQA1, ICAM1, IER2, IRF1, LAPTM5, LPXN, MAFF, MN1, NCF2, NCF4, PHLDA1, PMAIP1, RAC2, RGS2, SAT1, SEL1L3, SRGN, TNFAIP2, TNFAIP3, VCAM1, WARS1

Column: Suppl_TableS8.docx-0-CGP-60474
Caption: more than once, and areas where two diseases had something in common were sorted (**Supplementary Tables S8**)  Supplemental data
Genes (56): AIF1, ANXA4, APOE, ARL4C, BLNK, C1QA, C1QB, C1S, C3, CCL5, CCL8, CD44, CD74, CHI3L1, CLEC2B, CLEC7A, COL6A1, CSF1R, CXCL10, CXCL9, CXCR4, F13A1, FCER1G, FGL2, GPNMB, HCLS1, HLA-DPA1, HLA-DQB1, IFI44, IFITM1, IL10RA, LAPTM5, LRRC17, LSP1, LYZ, MXRA5, NCF2, PLAAT4, PLTP, POSTN, PPT1, PTPRC, RNASET2, SAMSN1, SAT1, SCPEP1, SEL1L3, SERPINA1, SERPING1, SLAMF8, SLC38A1, TGFB1, TIMP1, TPP1, TYROBP, VSIG4

Column: Suppl_TableS8.docx-0-BMS-387032
Caption: more than once, and areas where two diseases had something in common were sorted (**Supplementary Tables S8**)  Supplemental data
Genes (47): ACP5, APOE, BLNK, C1QA, C1QB, C3, CCL18, CCL5, CCL8, CD44, CD47, CD74, CHI3L1, CLEC7A, COL6A1, CTSC, CTSS, CXCL10, CXCL11, CXCL9, CXCR4, CYBB, GM2A, GPNMB, HCLS1, HLA-DQA1, IFITM1, LAPTM5, LGALS3BP, LYZ, MS4A4A, MXRA5, NCF2, PLTP, PPT1, PTPRC, RGL1, RNASET2, RSAD2, SCPEP1, SEL1L3, SERPINA1, SERPING1, SLAMF8, TPP1, TYROBP, VSIG4

Column: Suppl_TableS8.docx-0-mitoxantrone
Caption: more than once, and areas where two diseases had something in common were sorted (**Supplementary Tables S8**)  Supplemental data
Genes (40): ADAMTS1, APOBEC3G, BTG3, C3, CCL18, CCL5, CCL8, CDKN1A, CLEC2B, CLU, CST3, CXCR4, DUSP6, FAS, GADD45A, HLA-B, HLA-C, HLA-DQA1, HLA-DQB1, HLA-E, HLA-F, HLA-G, HNMT, IFI16, IFI27, IFITM1, IGF1, ISG15, LGALS3BP, MAFF, MS4A4A, NCF2, PMAIP1, POSTN, PSMB8, RALGDS, SCPEP1, SEL1L3, TIMP1, TRIM22

Column: Suppl_TableS8.docx-0-alvocidib
Caption: more than once, and areas where two diseases had something in common were sorted (**Supplementary Tables S8**)  Supplemental data
Genes (41): APOC1, APOE, BLNK, C1QA, C1QB, C3, CCL8, CD44, CD74, CHI3L1, CLEC7A, COL6A1, CTSS, CXCL10, CXCL9, CXCR4, CYBB, F13A1, FCER1G, GM2A, GPNMB, HEY1, HLA-DQA1, IFI44, IFITM1, LAPTM5, LRRC17, LYZ, MXRA5, NCF2, PLTP, PPT1, PTPRC, RNASET2, SAT1, SERPINA1, SERPING1, TGFB1, TIMP1, TMEM140, TYROBP

Column: Suppl_TableS8.docx-0-NSC_3852
Caption: more than once, and areas where two diseases had something in common were sorted (**Supplementary Tables S8**)  Supplemental data
Genes (38): ANXA1, ANXA2, BDH1, BLNK, BTG1, CBLB, CD24, CDKN1A, CLIC4, CTSS, CXCL9, CYP1B1, CYTIP, DUSP6, FYN, GADD45A, GBP2, GPNMB, HLA-DQA1, IRF8, LBH, LGALS3, LGR5, LYZ, MAFF, PMAIP1, RAP2B, RGS2, SAT1, SEL1L3, SH3BP5, SIK1, SLC38A1, STK17A, TGFBI, TUBB6, VAT1, WARS1

Column: Suppl_TableS8.docx-0-gemcitabine
Caption: more than once, and areas where two diseases had something in common were sorted (**Supplementary Tables S8**)  Supplemental data
Genes (36): ALOX5, ANXA4, ARL4C, BTG1, CCL5, CD24, CDKN1A, CTSH, FAS, FN1, GADD45A, GRN, HLA-A, HLA-B, HLA-C, IRF9, LBH, LGALS8, MAN2B1, MINK1, MVP, ORAI3, PLXNB2, PYCARD, RALGDS, SAT1, SCPEP1, SEL1L3, SIK1, TGFBI, TIMP1, TNFRSF10B, TNFRSF21, TPP1, TRIM22, TUBB6

Column: Suppl_TableS8.docx-0-NTNCB_hydrochloride
Caption: more than once, and areas where two diseases had something in common were sorted (**Supplementary Tables S8**)  Supplemental data
Genes (35): ARL4C, CD24, CD52, CDKN1A, CXCR4, DMD, ELOVL5, GM2A, GPNMB, GRN, HLA-B, HLA-C, HLA-G, IFI16, IFI35, IFI44, IFIT3, IFITM1, IGF1, IGFBP4, IRF9, LGALS8, LIPA, MX1, PLSCR1, PSMB8, SAT1, SEL1L3, SLC38A1, SNX7, STAT1, TRIM22, UBE2L6, VAT1, ZFP36L2

Column: Suppl_TableS8.docx-0-vorinostat
Caption: more than once, and areas where two diseases had something in common were sorted (**Supplementary Tables S8**)  Supplemental data
Genes (35): BASP1, C1QA, C1QB, CAP1, CCND3, CDKN1A, CLU, CORO1A, COTL1, CTSB, CYBB, CYLD, EZR, FCER1G, GM2A, GRN, H2BC12, IER2, JPT1, LGALS3, LIPA, NPC2, PEG10, RGS2, S100A11, S100A6, SAT1, SCPEP1, SIK1, SPTAN1, SRGN, STAT1, TUBA1A, TYROBP, UCP2

Column: Suppl_TableS3-S5.docx-1-IBM_PM_DM_1
Caption: S1 and S2 were used for further analysis to identify common gene expression patterns (**Supplementary Tables S3–S5**)  Supplemental data
Genes (22): AAMDC, AQP4, ATP2B2, BDH1, C1orf21, CA14, CAMK2G, CLASP2, DCUN1D2, DIXDC1, KALRN, KPNA5, MBP, MN1, NR3C2, NREP, PAIP2B, PLAAT1, PNPLA4, RHOBTB1, SAMD4A, TFRC

Column: Suppl_TableS3-S5.docx-1-IBM_PM_1
Caption: S1 and S2 were used for further analysis to identify common gene expression patterns (**Supplementary Tables S3–S5**)  Supplemental data
Genes (39): ABCC9, ACOT11, ANK2, AQP4, ATP2B2, BLTP1, CACNA2D1, CLCN1, CUL5, DMD, DOK5, DTNA, EPM2A, G3BP2, GPD2, GRB10, HADH, HIPK3, IDE, LGR5, LIAS, NFATC1, NIPSNAP3B, NNT, PALS1, PFKFB1, PHTF2, PLA2G12A, PPP1R2, PTP4A1, RCOR3, RDX, RFX7, SGCB, SLC47A1, SOS2, TOR1AIP1, TRIM23, USP46

Column: Suppl_TableS3-S5.docx-1-IBM_DM_1
Caption: S1 and S2 were used for further analysis to identify common gene expression patterns (**Supplementary Tables S3–S5**)  Supplemental data
Genes (10): GAS2, GATM, LDAF1, LGI1, MPPED2, PLCL1, PLCL2, TLE1, TM6SF1, WDR47

Column: Suppl_TableS3-S5.docx-1-PM_DM_1
Caption: S1 and S2 were used for further analysis to identify common gene expression patterns (**Supplementary Tables S3–S5**)  Supplemental data
Genes (13): AAMDC, ALDH5A1, BHLHE41, CAMK2G, CLASP2, EML1, HOXA10, MED14, PGAM2, SLC16A1, TFRC, UQCRB, USP46

Column: Suppl_TableS3-S5.docx-2-IBM_PM_DM_1
Caption: S1 and S2 were used for further analysis to identify common gene expression patterns (**Supplementary Tables S3–S5**)  Supplemental data
Genes (196): ACKR1, ACTN1, ADA2, ADAP2, ADAR, AIF1, AKR1A1, ANXA2, ANXA4, APOL1, ARF3, ARL4C, ARPC5, ASNS, ATP1B3, B2M, BAZ1A, BBLN, BTG1, BTN3A2, BTN3A3, C1QA, C1QB, C1R, C1S, CAP1, CASP1, CBLB, CCL18, CCL2, CCL5, CCL8, CCND3, CCR1, CD14, CD163, CD47, CD53, CD81, CD99, CDC25B, CDKN1A, CHRNA1, CKAP4, CLIC1, CMTM6, CTSB, CTSS, CXCL10, CXCL11, CXCL9, CXCR4, CYBB, CYLD, CYP1B1, DDX39A, DDX60, EHD4, EZR, FKBP11, FOLR2, FYN, GADD45A, GBP1, GBP2, GCH1, GRN, HCLS1, HLA-A, HLA-B, HLA-C, HLA-DMA, HLA-DPA1, HLA-E, HLA-F, HLA-G, HYOU1, ICAM1, IER2, IFI16, IFI27, IFI35, IFI44, IFIH1, IFIT3, IFIT5, IFITM1, IGFBP4, IRF1, IRF9, ISG15, ITGB2, JCHAIN, JPT1, KIDINS220, KPNA2, LAP3, LAPTM5, LCP2, LGALS3BP, LGMN, LIPA, LOXL2, LY96, MAFF, MFSD1, MGAT2, MIF, MS4A4A, MS4A6A, MVP, MX1, MYBPH, MYD88, MYOF, NAGK, NECAP2, NMI, ORMDL2, PANX1, PARP12, PDIA3, PDXK, PFKP, PHF11, PHLDA1, PLA2G2A, PLAAT4, PLEKHO1, PLSCR1, PLTP, PLXNB2, POSTN, PPIB, PRUNE2, PSMB8, PSMB9, PSME1, PTBP1, PTPRC, RAB31, RBCK1, RGL1, RGS2, RSAD2, RUBCN, S100A11, S100A13, S100A6, SAMSN1, SAT1, SERPINB1, SERPING1, SH3BP5, SHFL, SIGLEC1, SIK1, SLC12A7, SLC15A3, SLC38A1, SLC7A1, SLCO2B1, SP100, SRGN, SRPX, STAB1, STAT1, STAT6, STK17A, TAP1, TAPBP, TDRD7, TGFBI, TIMP1, TMED9, TMEM140, TMEM176B, TMEM50A, TMSB10, TNC, TNFAIP2, TNFAIP8, TNFRSF10B, TNFRSF1B, TNFRSF21, TPP1, TRIM22, TRIM38, TYROBP, UBE2L6, UCP2, UGCG, VAMP8, VCAM1, VSIG4, ZC3HAV1

Column: Suppl_TableS3-S5.docx-2-IBM_PM_1
Caption: S1 and S2 were used for further analysis to identify common gene expression patterns (**Supplementary Tables S3–S5**)  Supplemental data
Genes (231): ACLY, ACP5, ACTC1, ADAMTS1, AHR, AIF1, ALOX5, ANXA1, ANXA4, ANXA5, APMAP, APOBEC3G, APOC1, APOE, APOL2, APOL3, ARF3, ARHGDIB, ARPC1B, ATP9A, BASP1, BBLN, BIRC3, BLNK, BTG1, BTG3, C1orf54, C2CD2, C3, CALHM2, CAPRIN2, CCL13, CCL18, CCL5, CCND2, CD2, CD24, CD4, CD44, CD52, CD74, CD99, CHFR, CHI3L1, CLEC2B, CLEC7A, CLIC4, CLU, CNDP2, COL6A1, CORO1A, COTL1, CREB3L2, CRIP1, CSF1R, CST3, CTSC, CTSH, CTSS, CYBC1, CYFIP1, CYLD, CYP1B1, CYTIP, DAPK1, DCLK1, DDAH2, DDN, DMXL2, DNMT1, DOCK2, DUSP6, EEF1A1, EGR3, ELF4, ELOVL5, EMP3, ENTPD1, EPB41L3, EVI2A, EVI2B, F13A1, FAS, FAT1, FCER1G, FCGR2A, FGL2, FN1, FYN, GM2A, GMFG, GPNMB, GRAMD2B, GSAP, GZMA, H2BC12, HCK, HLA-DMB, HLA-DPA1, HLA-DPB1, HLA-DQA1, HLA-DQB1, HLA-DRA, HLA-DRB1, HLA-E, HLA-F, HMGN1, HNMT, HSD17B11, ID2, IFFO1, IFT20, IGF1, IL10RA, IQGAP1, IRF8, ITGAM, ITPR1, KANK2, KIF13B, KIF2A, KLF5, KLHL2, LASP1, LBH, LCK, LCP2, LGALS3, LGALS8, LIMA1, LPCAT4, LPXN, LRRC17, LSP1, LYZ, MAN2B1, MAP1A, MARCKSL1, MCAM, MCUB, MEST, MINK1, MLIP, MLLT11, MRC1, MREG, MSN, MXRA5, MYH3, MYH8, NCF2, NCF4, NCOR2, NES, NOTCH2, NPC2, NPM1, ORAI3, PAPSS1, PARP4, PEG10, PENK, PGLS, PIP4K2A, PLCE1, PLEK, PMAIP1, PPIB, PPT1, PRKACB, PRUNE2, PTPRC, PTPRE, PYCARD, RAB27A, RAB29, RABGAP1L, RAC2, RALGDS, RAP1GDS1, RAP2B, RASGRP1, RASSF2, RNASE6, RNASET2, RNF19B, RTN1, RUFY3, RUNX3, S100A10, S100A4, SCPEP1, SEL1L3, SELPLG, SERP1, SERPINA1, SFXN3, SH3BGRL3, SH3BP5, SLA, SLAMF8, SLC25A5, SLC30A1, SLC38A6, SMCO4, SNX7, SP140L, SPTAN1, STAB1, TBC1D16, TBC1D2B, TBC1D9, TGFB1, TKT, TMEM243, TMSB4X, TNFAIP3, TNFAIP8, TNFRSF21, TNNT2, TPPP3, TRAF5, TRAM1, TUBA1A, TUBA1C, TUBB6, UCP2, VAT1, WARS1, WIPF1, WWTR1

Column: Suppl_TableS3-S5.docx-2-IBM_DM_1
Caption: S1 and S2 were used for further analysis to identify common gene expression patterns (**Supplementary Tables S3–S5**)  Supplemental data
Genes (18): AMPD3, C3AR1, CCN2, CTSB, IFI44L, MGP, MNDA, NQO1, NT5E, OSBPL8, RIGI, RNASE1, RND3, SNTB2, TNFSF10, TNPO1, TRAFD1, TRIM38

Column: Suppl_TableS3-S5.docx-2-PM_DM_1
Caption: S1 and S2 were used for further analysis to identify common gene expression patterns (**Supplementary Tables S3–S5**)  Supplemental data
Genes (50): ACP2, ADAM17, ADM, AGRN, ATP1A1, BST2, CALR, CARS1, CFB, CHSY1, ENO1, EZR, FADS3, FOSL2, GLRX, HERC6, HPCAL1, IFIT5, IFITM2, IFITM3, IL1R1, IRAK1, IRF7, ISG20, JUNB, KLF6, LHFPL2, LY6E, MT2A, MYC, OAS1, OAS2, ODR4, PDLIM5, PLP2, PRR13, RHOB, SERPINH1, SH2B3, SLC39A14, SP110, SRGN, TENT5A, TGFBR2, TGIF1, TNFRSF1A, TRAK2, TRIM14, TYMP, UBE2S

Column: Suppl_TableS9.docx-0-PERHEXILINE_MALEATE
Caption: areas where two diseases had something in common were sorted (Supplementary Tables S8 and **S9**)  Supplemental data
Genes (43): ARL4C, C1QB, CD163, CFB, DDX60, GLRX, HERC6, HLA-DPA1, HLA-E, HPCAL1, IFI16, IFI27, IFI44, IFIH1, IFIT3, IFITM1, IRF9, ISG15, ISG20, LAP3, LY6E, LY96, MX1, OAS1, OAS2, PARP12, PHLDA1, PLAAT4, PLSCR1, PRUNE2, PSMB8, PSMB9, RBCK1, RSAD2, SERPING1, SH2B3, SP110, STAT1, TMEM140, TPP1, TRIM22, TYROBP, UBE2L6

Column: Suppl_TableS9.docx-0-BRD-K57080016
Caption: areas where two diseases had something in common were sorted (Supplementary Tables S8 and **S9**)  Supplemental data
Genes (48): ADAR, ADM, ALDH5A1, BST2, CXCL11, DDX60, FADS3, GBP1, GBP2, HERC6, HLA-B, HLA-C, HLA-E, HLA-F, HLA-G, ICAM1, IFI27, IFI35, IFI44, IFIH1, IFIT3, IFIT5, IFITM1, IL1R1, IRF7, IRF9, ISG15, ISG20, KLF6, LGALS3BP, LGMN, MX1, OAS1, OAS2, PARP12, PDXK, PLSCR1, PSMB8, PSMB9, RSAD2, S100A11, SP110, STAT1, TAP1, TDRD7, TRIM22, TYMP, UBE2L6

Column: Suppl_TableS9.docx-0-Ro_28-1675
Caption: areas where two diseases had something in common were sorted (Supplementary Tables S8 and **S9**)  Supplemental data
Genes (45): ALDH5A1, ASNS, BHLHE41, CARS1, CD163, CDKN1A, CKAP4, FKBP11, FOSL2, GBP1, GLRX, HLA-B, HLA-C, HLA-E, HLA-F, HLA-G, HYOU1, IFI16, IFI27, IFI35, IFI44, IFIT3, IRF1, IRF7, IRF9, ISG15, ISG20, LHFPL2, MAFF, MX1, OAS1, OAS2, PARP12, PHLDA1, PLSCR1, PSMB9, RBCK1, RSAD2, SAT1, SLC39A14, SRGN, STAT1, STK17A, TAP1, UBE2L6

Column: Suppl_TableS9.docx-0-BRD-K25737009
Caption: areas where two diseases had something in common were sorted (Supplementary Tables S8 and **S9**)  Supplemental data
Genes (32): ADM, BDH1, BTG1, C1QA, CD163, CDKN1A, FOSL2, GADD45A, GLRX, HERC6, HLA-E, HYOU1, ICAM1, IFI27, IFI44, IFIH1, IFIT3, IRF7, IRF9, ISG15, ISG20, KLF6, LAPTM5, MAFF, MX1, OAS1, OAS2, PHLDA1, RGS2, RHOB, RSAD2, SAT1

Column: Suppl_TableS9.docx-0-7878890
Caption: areas where two diseases had something in common were sorted (Supplementary Tables S8 and **S9**)  Supplemental data
Genes (43): ADAR, BST2, CXCL10, DDX60, HERC6, HLA-B, HLA-C, HLA-F, HLA-G, IFI16, IFI27, IFI35, IFI44, IFIH1, IFIT3, IFIT5, IFITM1, IFITM2, IFITM3, IRF7, IRF9, ISG15, ISG20, LGALS3BP, LY6E, MX1, NMI, OAS1, OAS2, PARP12, PHLDA1, PLAAT4, PLSCR1, PSMB8, PSMB9, RSAD2, SP100, SP110, STAT1, TAP1, TRIM14, TRIM22, UBE2L6

Column: Suppl_TableS9.docx-0-WZ-4-145
Caption: areas where two diseases had something in common were sorted (Supplementary Tables S8 and **S9**)  Supplemental data
Genes (33): BST2, C1S, CFB, CXCL10, CXCR4, DDX60, HERC6, HLA-B, HLA-E, HLA-F, IFI27, IFI35, IFI44, IFIH1, IFIT3, IFITM1, IFITM2, IRF7, ISG15, LY6E, MX1, OAS1, OAS2, PARP12, PLSCR1, PSMB8, PSMB9, RSAD2, STAT1, TMEM140, TPP1, TRIM22, UBE2L6

Column: Suppl_TableS9.docx-0-BRD-K19181733
Caption: areas where two diseases had something in common were sorted (Supplementary Tables S8 and **S9**)  Supplemental data
Genes (46): BST2, CBLB, CCL18, CCL8, CD163, CFB, CYP1B1, DDX60, GCH1, HERC6, HLA-B, HLA-E, HLA-F, HLA-G, ICAM1, IFI16, IFI27, IFI35, IFI44, IFIH1, IFIT3, IFIT5, IFITM1, IFITM2, IFITM3, IRF7, IRF9, ISG15, ISG20, LY6E, LY96, MX1, NMI, OAS1, OAS2, PARP12, PLSCR1, PSMB8, PSMB9, RSAD2, SP100, SP110, STAT1, TAP1, TMEM140, TRIM14

Column: Suppl_TableS9.docx-0-wiskostatin
Caption: areas where two diseases had something in common were sorted (Supplementary Tables S8 and **S9**)  Supplemental data
Genes (36): BST2, DDX60, GRN, HERC6, HLA-B, HLA-C, HLA-F, HLA-G, IFI27, IFI35, IFI44, IFIH1, IFIT3, IFITM1, IFITM2, IFITM3, IRF7, IRF9, ISG15, ISG20, LAP3, LY6E, MX1, OAS1, OAS2, PLSCR1, PSMB9, RAB31, RSAD2, SP110, STAT1, TAP1, TPP1, TRIM14, TRIM22, UBE2L6

Column: Suppl_TableS9.docx-0-BRD-A90643929
Caption: areas where two diseases had something in common were sorted (Supplementary Tables S8 and **S9**)  Supplemental data
Genes (45): ARL4C, BST2, BTN3A3, CCL8, CXCL10, CXCL11, DDX60, GBP1, HERC6, HLA-B, HLA-C, HLA-F, HLA-G, IFI16, IFI27, IFI35, IFI44, IFIH1, IFIT3, IFIT5, IFITM1, IRF7, IRF9, ISG15, ISG20, LAP3, LGALS3BP, LY6E, MX1, MYOF, NMI, OAS1, OAS2, PARP12, PLSCR1, PSMB8, PSMB9, RSAD2, SERPING1, SP100, STAT1, TAP1, TRIM22, UBE2L6, ZC3HAV1

Column: Suppl_TableS9.docx-0-cyclosporine
Caption: areas where two diseases had something in common were sorted (Supplementary Tables S8 and **S9**)  Supplemental data
Genes (31): ASNS, CARS1, CD14, CD163, CD99, CKAP4, DDX60, FKBP11, GLRX, HERC6, HLA-B, HLA-E, HLA-G, HYOU1, IFI27, IFI44, IFITM1, IRF7, IRF9, ISG15, ISG20, LIPA, MX1, OAS1, OAS2, PDIA3, PPIB, RSAD2, TIMP1, TMED9, TRIM22
